Paper: PMC12432902
Gene lists read by software from the paper's tables and supplementary files (Rummagene). Names were converted to human gene symbols, whatever the organism studied; row order is not kept.

Column: mmc1.pdf-36-Unnamed_0; mmc6.pdf-48-Unnamed_0
Genes (11): CCND1, CCNE1, CDK2, CDK4, E2F1, FIS1, GADD45A, IGFBP3, MFN1, MMP3, OPA1

Column: mmc1.pdf-37-MFN2; mmc6.pdf-49-MFN2
Genes (13): ARAP3, BAK1, BCL2, BCL2L1, GAPDH, GAREM2, ICAM1, IL6, MCL1, RHOC, SEMA5B, SLC13A3, VCAM1
